Gene lists read by software from the paper's tables and supplementary files (Rummagene). Names were converted to human gene symbols, whatever the organism studied; row order is not kept.

Genes (5): BRAF, EGFR, KRAS, NRAS, PIK3CA
Column: MOL2-11-295-s005.docx-0-Supplemental_table_1_Used_SNP_genotyping_assays_2
Caption: used for somatic variant and wild‐type detection according to the manufacturer's instructions (see Table **S1**)  Table S1. Used SNP genotyping assays Table S2. Primer and probe designs for digital PCR  Click here for additional data file

Paper: PMC5527445
